Gene lists read by software from the paper's tables and supplementary files (Rummagene). Names were converted to human gene symbols, whatever the organism studied; row order is not kept.

Genes (286): RPSA TMEM223 LDHB RPS27 MRPS23 ATAD3A DNM1L PMPCA SLC25A19 NDUFA5 TOGARAM1 ACADM NDUFB1 MTG2 CDS2 TMBIM6 BBIP1 PSEN2 TIMM23 MRPL28 GHITM NDUFB10 MRPL39 MRPS34 AIFM1 NDUFA9 MTFP1 RPL32 SSTR3 MCL1 RPS3 RPL27 RPL35A LGALS3 RPS2 COX11 SLC25A13 ANXA1 MRPL34 MRPS2 MRPS16 SLC25A33 MRPL18 COXFA4 ANKS3 COX5B UBA52 COQ4 NDUFA3 ABCB6 UQCRB RPS3A RPL9 PGAM5 DAP3 DNAH17 BNIP1 RPS15A SFXN2 KIFAP3 VDAC2 MRPL24 TMEM67 ATP5F1E RPL28 MRPS12 RPL30 TOMM22 MRPL35 MPC2 CEP89 BBS9 RPS21 MTCH2 BAX NDUFB2 TYMS VDAC3 TOMM20 RAB14 SLC25A46 RPS26 RPS13 TULP3 WDR19 FUZ RPS11 TIMM17A TMEM126B VDAC1 NDUFA1 RPGRIP1L IFT27 RPS7 BBS2 SDHB IQCE RPL37 LETM1 MRPL47 NDUFS6 RPL18 RPL3 TIMMDC1 RPL34 TIMM10 CILK1 RPL38 RPS10 NDUFB7 RPS5 RPL11 RRP7A STARD7 COX10 WDR35 RPS12 CHDH RPL35 TIMM50 RPL6 MTERF3 SEPTIN9 ATP5MF RPL7 RPL31 DNAAF5 ADCK1 ATP5MC3 ABCB8 TTLL4 RSPH3 ACSL1 NDUFS4 OFD1 TUFM RPS4Y1 UQCC3 ATP5MC1 EVC2 RPL8 COX7C BCL2 RPL14 DRC9 ARL6 RPS25 TIMM44 RPL13A CYC1 MRPS5 NDUFA12 RPS29 MRPL41 ATP5F1B COX8A SLC25A5 RPL22L1 BID MRPL2 RPL27A COX6C COX6B1 UQCC2 RPL23A NME4 MRPL20 RPS16 MRPS26 OXCT2 ATP5MG STOML2 RPL26 RPL21 NDUFAB1 UQCRC1 IFT57 RPL29 NDUFB9 MKKS RPL41 NDUFV2 IFT22 RPS6 TMEM231 RPL13 SQOR TSGA10 FAU SLC25A11 TOMM40 TOMM34 AFG1L RPS18 MUL1 MPV17 SDHD MRPS18B ATP5ME BCL2A1 COQ2 MRPL37 SAMM50 GALK2 COQ5 MRPL51 SLC9B2 TEDC1 SLC25A3 ACAD9 RPS9 MRPL45 NDUFV1 MRPS15 MRPS27 TCTN2 BCS1L FLCN TMEM160 GPD2 UQCRFS1 RPS24 RCC1L UQCRC2 PLD6 PKD1 NPHP4 PSEN1 WDPCP RPS28 MRPS7 FAM161A CPT1A COX4I1 MRPL11 RAC2 RPS27A IFT20 MRPL19 RPS8 RPL37A RPL36AL MRPS6 QTRT1 ZNFX1 MRPL21 SDHC UNC119B YME1L1 HMOX1 COQ7 SLC25A6 ACADVL ATP5PD PGRMC1 TEDC2 RPL18A TTLL5 MRPL3 RPL24 RTN4IP1 RPS20 RPL39 SLC25A28 MICU1 NDUFS3 TTC19 RPS23 COX6A1 RPL19 MRPS9 MRPL4 QTRT2 ATP5PO PHB2 RPL10A NDUFA2 RPL12 MRPL27 OMA1 MRPL46 OXA1L TTC23 IFT172 ATP6V1D CYCS
Column: jcb_202404084_tables8.xlsx-RNA_Ribo-Mito_interactions-column

Genes (289): RHOT2 ATP6V1D TYMS MRPL42 WDR35 DAP3 NDUFB6 RPL30 ARL3 GRK2 NDUFAB1 MRPS12 UBA52 CYB5R3 DNAH17 COX6C AURKAIP1 COX6A1 COX7A2L IFT74 ABCB6 MRPL45 TUFM RPL26 IQCE TIMM50 RPS9 BAX RPS10 RPL22L1 NDUFS3 COX7B BCL2A1 RPL12 STARD7 DRC4 VDAC1 IKBKE FECH RPS4Y1 TULP3 RPL13 MTCH2 MPC1 RPS20 ACSL3 GHITM RPS13 RPS27 FUNDC1 MRPL21 ARL6 RPS12 SLC25A46 NPHP4 TSGA10 RPL39 RPS28 SLC25A19 HIGD1A BBIP1 SLC25A11 MRPL54 TEDC2 IFT81 RPL36AL RPL21 RPL35 UQCRC2 VDAC2 TIMM10 MCL1 VDAC3 MICU1 MRPL35 SMDT1 SLC25A5 ATP5MG ALPK1 RPL37 TIMM17A IFT57 SSTR3 FAU UQCRFS1 PMPCA RPL27 TMEM67 SAMM50 BNIP3 UQCRC1 PGAM5 ATP5F1D AIFM2 NDUFA12 LDHB STOML2 RPS8 SQOR IFT22 MRPS18B MRPS9 MRPS21 CEP89 SLC25A3 ATP5MC1 RPS16 TOGARAM1 GDAP1 MRPL27 TTLL5 RPS2 RCC1L MRPL3 LETM1 RPL34 IFT140 MRPS7 MAVS RPS3A RPL7 MRPL37 CDS2 RPL29 ATAD3A RPS5 NDUFB5 NDUFB1 MSTO1 TOMM70 RPL23A CYB5B NDUFB7 RPSA SLC25A6 MPV17 CYC1 RPL19 BBS4 MRPL18 NDUFV2 NDUFB2 SLC25A13 PKD2 NDUFS4 ABCB7 PSEN1 COX6B1 NDUFA2 SLC25A33 YME1L1 RPL18 RPL10A OXCT2 QTRT2 PHB2 OXA1L MRPL20 RPS25 AIFM1 RPGRIP1L HK2 ACSL1 RDH13 MRPS16 FLVCR1 IFT20 RPL8 AFG3L2 BCL2L1 MRPL41 MTG2 SLC25A14 RPL3 EVC2 COXFA4 MRPS27 MRPS23 GPD2 BBS9 ATP5PD DYNC2LI1 BCS1L SLC25A38 SDSL TOMM22 ANXA1 TIMM29 RPL6 ATP5F1E MPV17L2 RPS24 TOMM40 FUZ ATP5MF TIMM44 NDUFB9 COX5A RPL9 NDUFS6 NDUFV1 RTN4IP1 ADCY3 WDPCP ATP5F1B MRPL11 RPS3 MICOS13 AGPAT5 AHI1 RPL27A ATP5PF COQ5 TEDC1 CILK1 HADHA RPL31 PAFAH1B1 RRP7A KIFAP3 TIMM17B CISD2 COX7C NDUFA5 RPL38 RPS11 GADD45GIP1 MTERF3 RPS27A BBS2 UQCRB BID IFT172 MYO19 ABCB8 MRPS18C RPL28 BNIP3L RPL18A RPL37A UQCC1 MRPL1 MRPL4 COX4I1 BBS7 TMEM11 MRPS5 NDUFB8 L2HGDH IFI6 SDHA DNAAF5 CYCS RPS15A RPL32 MRPL55 RPL11 RMDN3 RPS6 MCUR1 IFT80 RPL13A ATP5MC3 MRPS33 CFAP20 RSPH3 TIMM23 MRPS2 TMEM231 OMA1 ATP5PB RPS7 MRPL46 MRPL47 RPS26 RPS18 MRPL39 MRPL19 ATP5ME MRPL51 MRPL24 DHODH NDUFA1 SDHB DNAJC30 TCTN2 RPS23 RPL24 RPL35A
Column: jcb_202404084_tables8.xlsx-RNA_Ribo-Mito_interactions-row

Genes (370): GADD45GIP1 BBS9 SDSL CYB5B MRPL10 MRPL50 MICU1 NDUFA9 OPA1 NDUFV1 CYB5R3 RPL29 WDR35 MRPL35 UBA52 RPL13 QTRT2 RAC2 HADHA SLC25A19 ATAD1 IFT22 ATP5MC3 VDAC3 OMA1 TIMM17A ARL6 SCO1 RPS12 NDUFB8 ATP6V1D NDUFB5 BID TYMS RPSA SMIM20 MRPS23 NDUFA5 RPL18A MRPL4 PKD1 DRC4 RPL13A LDHB RPL39 NDUFS5 HK2 MFF SLC25A26 MAIP1 COASY MRPL33 TTLL5 COX7B SPG7 SLC25A13 MRPL13 COX6C AIFM2 PTCD3 BAK1 MARCHF5 ATP5F1D UQCRB MRPS5 ATF2 TIMMDC1 MTX1 MRPL3 RPS28 TTLL4 STOML2 UQCC3 COX7A2L PAFAH1B1 DNM1L SLC25A5 MRPL24 OFD1 NDUFS3 RPL8 RPS6 TOGARAM1 NDUFB1 RHOT2 RPS29 TMEM11 MRPL53 MRS2 RPS15A RPS20 UNC119B TCTN2 RPS21 IFI6 MRPL49 L2HGDH MRPL38 DRC9 BNIP3L BPHL MRPL40 NDUFA1 ALPK1 SDHD MRPS18B COX4I1 TTC23 MRPL9 CILK1 NDUFB4 NDUFB6 MRPS30 RPS11 IFT57 RCC1L GRK2 TMEM14C MRPL54 MRPL41 GPD2 SLC25A14 HIGD1A MRPS10 VDAC1 MRPS33 DAP3 FECH TIMM22 SLC25A12 RPL19 SLC30A9 IFT172 LPIN1 FLCN CFAP20 TUFM MRPS6 NDUFAF4 TIMM50 MRPS12 SLC25A3 NLRX1 AURKAIP1 PHB2 IMMP1L MPV17 OXA1L SLC25A33 TIMM10 TOMM34 MRPS16 RPGRIP1L MRPL34 TOMM70 NDUFV2 RPL35 RAF1 TMEM67 CYCS MRPL11 COX20 MRPS31 NDUFAF2 TOMM20 IKBKE ZNFX1 ATP5PF AHI1 BMF LGALS3 COX6A1 ADCY3 BBS7 SFXN1 MRPL21 CHCHD6 ATP5F1B IQCE NDUFS4 NDUFAF3 UQCRC2 MRPL28 EVC2 NDUFS6 QTRT1 MIEF1 MRPS2 UCP2 SDHB MSTO1 TMEM14A YME1L1 ATP5MC1 VPS13A MRPL18 MCUR1 FUNDC1 MRPS21 NPHP4 TOMM22 PMPCA MRPS26 LETM1 RRP7A ABCB7 PGS1 SLC41A3 RPL41 UQCC1 FLVCR1 RPL30 SLC25A11 IFT80 RPS23 RPS27A RTN4IP1 IFT81 MRPL39 SLC25A28 TIMM17B RPL37A RPL9 DNAJC30 BCS1L DMAC2L TEDC2 TSGA10 RPS18 COXFA4 NDUFA3 CEP89 RPL6 MTX2 MRPL27 MAVS DYNC2LI1 WDR19 NDUFAB1 CYC1 ATP5PB RPS3A NDUFA12 TAMM41 MRPL48 TIMM29 COX5A MICU2 ATP5MG MRPL37 MRPS18C COX7C KIFAP3 CISD1 PSEN1 SEPTIN9 MICOS13 RSPH3 BBIP1 SRC SMDT1 GDAP1 FUZ IFT27 UQCC2 NDUFA13 RPL34 RPS10 ATP5MF NDUFB9 TIMM23 RPS9 GPAM SLC25A32 MPC1 DHFR2 MRPL36 MPC2 BCL2A1 BCL2L1 MRPL20 TMEM70 SLC25A38 MRPL45 ECSIT MRPL1 PKD2 TMEM160 UQCRC1 SLC25A46 MRPS27 VDAC2 DNAH17 SDHA MTG2 NDUFB7 MRPS34 IFT140 UQCRFS1 PGRMC1 ANKS3 AGPAT5 TMEM231 SSTR3 ATP5MC2 AFG3L2 MFN2 TMEM14B KGD4 RPL10A DNAAF5 CISD2 ACSL3 PGAM5 TMEM223 MYO19 TMEM186 SQOR NDUFB2 SLC25A4 RPS3 IFT20 COQ5 IFT74 SLC25A6 MTERF3 MRPL22 MRPS9 RPS8 MTCH2 RPS7 TOMM40 RPL3 MPV17L2 RAB14 TIMM44 CYB5A RPS5 MRPL42 NDUFB10 MRPS7 TTC19 RMDN3 TEDC1 BBS2 TMEM126B HADHB RPL38 TIMM9 MRPL47 DHODH RPS2 USP30 RPS26 OXCT2 MRPL55 SAMM50 IFI27 ANXA1 BBS4 TULP3 RDH13 RPL18 RPL27 RPS16 STMP1 FAM161A ARL3 STARD7 LYRM7
Column: jcb_202404084_tables8.xlsx-TE_Ribo-Mito_interactions-column

Genes (357): GDAP1 MRPL3 RPS27 MRPL13 GALK2 BCL2 RPS4Y1 LYRM7 RPL27 NDUFS3 RDH13 AGPAT5 COX10 BBIP1 EVC2 CYB5A VDAC3 MCUR1 NDUFA13 MRPL39 ATP5MC2 TMEM160 ATAD1 RPL30 ATP5F1E PKD1 SLC25A4 SLC25A38 MRPL35 FAU ATP5ME SLC25A13 AURKAIP1 MRPS21 NDUFAB1 RAF1 RPL12 DNAH17 MRPL40 MRPS7 MUL1 VDAC2 BBS9 SFXN2 SLC25A32 MPV17 PHB2 RPS29 MRPL19 IFT140 MRPL34 ATP5MC3 UQCRH COX6A1 ACSL3 RPS9 MRPL53 TTLL5 MRPL50 OXA1L DNAJC30 CHCHD6 COX16 QTRT1 TTC23 SLC25A28 RPS2 LDHB MRPS18A ACAD9 MRPS31 TCTN2 TMBIM6 ABCB8 RPL36AL COXFA4 BNIP1 NDUFB7 RPL18 AGK TIMM17A IQCE MSTO1 COQ7 HMOX1 RPL13A SLC25A22 MTARC2 BID MRPL47 RPL28 MRPL1 DRC4 RPS11 QTRT2 AFG1L STMP1 DAP3 NDUFA12 RPL41 ATP5PO RPS3A HADHA MRPL4 RPL26 SAMM50 RPS28 MRPL22 MRPS9 MRPS33 CASP8 MRPL55 RPS24 COQ6 RPL37 AIFM1 OFD1 RPL37A AFG3L2 RPS21 RPS25 NDUFV2 CHCHD1 RPL14 ATP5PD MRPL20 DNM1L MICU1 BCL2L1 PGAM5 COX6B1 MAIP1 CYC1 RPL6 BAD STARD7 RPL21 IFT27 FECH ATP5F1D RHOT2 MKKS NDUFA2 TIMM10 PTCD3 SDHA MRPS18B SDHC WDR19 NDUFAF2 COX11 MRPL37 COX8A CPT1A RPL13 CYB5B IKBKE RPL34 SLC25A33 RPL9 RPL32 MRPL43 TTLL4 GHITM MRPS15 COX5B TMEM231 NDUFS4 TSGA10 AHI1 NLRX1 MFN2 RPS12 BNIP3 IFT20 CISD2 NDUFB1 IFI6 PGRMC1 MRPL36 MCL1 AMBRA1 COA3 ATP5MF COX5A DNAAF5 BAX RPS13 RPS5 MRPL48 NDUFA3 GPD2 ECSIT CHDH MTX1 RPS7 SRC COX7C RPL3 PSEN2 COQ4 CYB5R3 RPS18 RPL23A RAC2 CDS2 COQ5 TOMM70 ADCK1 DHFR2 PLD6 MPV17L2 UQCRB RPL31 RPL38 DRC9 MRPL12 GNPAT RPL35 TMEM70 NDUFB6 RPL19 ACADVL ABCB6 HADHB SLC8B1 RPL18A ACADM SLC25A3 ATP5F1B RPS23 MTFP1 FLVCR1 TOMM34 FLCN COX4I1 RPL27A RPS10 NDUFS5 RPS15A CYCS GPAM TIMM50 RPS16 NDUFA9 RPS6 ATAD3A RPL29 MRPS23 MRPL38 ATP5MC1 MRPL18 RPS8 MTG2 LETM1 TOMM40 TIMM44 NDUFB5 L2HGDH RCC1L IFT81 TYMS HK2 MRPL2 SFXN1 NDUFAF3 ACSL1 ARL6 AIFM2 PLA2G4A FUNDC1 WDPCP GADD45GIP1 OMA1 COX7A2L DMAC2L BNIP3L KGD4 RPL24 IFI27L2 RPS26 COQ2 SLC30A9 MRPL45 MFF RPL22L1 TIMM29 TIMM17B FAM161A TMEM11 TIMM22 NDUFA6 MIEF1 MRPS34 BCS1L SMDT1 ATP5PF NDUFAF4 MRPL42 RPL39 CISD1 GCAT SLC25A6 TMEM67 UQCRC2 MRPS26 LPIN1 RPS3 DHODH MYO19 TIMM23 TMEM126B MRPS18C NME4 MARCHF5 BCL2A1 SLC25A26 RPS20 NDUFA5 RPL7 TUFM NDUFB4 RPL8 IMMP1L MRPL46 RPSA SDHB MRPS10 NDUFA11 HIGD1A APOO OXCT2 ATF2 COX7B MRPL51 MTX2 RPL35A MICU2 CPT2 ATP5PB OPA1 COX6C SLC9B2 MPC1 MRPS28 NPHP4 MRPL27 TOGARAM1 RPL10A MRPL23 MRPS2 LGALS3 MICOS13 MRPS30 RPL11 NDUFB2 ANKS3
Column: jcb_202404084_tables8.xlsx-TE_Ribo-Mito_interactions-row

Paper: PMC11716151
